Paper: PMC9008912
Source: Rummagene, which extracts columns of genes from supplementary tables. Genes are given as human symbols even where the study used another organism, and not in the table's order.

Column: 12957_2022_2555_MOESM4_ESM.docx-0-Ferroptosis-related_genes
Caption: We searched the previous literature to identify 6**1**  Additional file 4: Table S1. The list of ferroptosis-related genes
Genes (61): ABCC1, ACACA, ACO1, ACSF2, ACSL3, ACSL4, AIFM2, AKR1C1, AKR1C2, AKR1C3, ALOX12, ALOX15, ALOX15B, ALOX5, ATP5MC3, CARS1, CBS, CD44, CHAC1, CISD1, CRYAB, CS, DPP4, EMC2, FADS2, FANCD2, FDFT1, FTH1, G6PD, GCLC, GCLM, GLS2, GOT1, GPX4, GSS, HMGCR, HMOX1, HSBP1, HSPB1, IREB2, KEAP1, LPCAT3, MT1G, NCOA4, NFE2L2, NFS1, NOX1, NQO1, PEBP1, PGD, PHKG2, PTGS2, RPL8, SAT1, SLC1A5, SLC7A11, SQLE, STEAP3, TFRC, TP53, ZEB1
